Paper: PMC8666442
Gene lists read by software from the paper's tables and supplementary files (Rummagene). Names were converted to human gene symbols, whatever the organism studied; row order is not kept.

Column: fimmu-12-773171.nxml--Targets_Regulators
Caption: selected some miRNAs with clearer mechanistical information. Cheng et al. have reported up-regulation of miR-**4**  Down-regulated miRNAs in OAPTENHMGB1AGT–CASC2PTGS2IRAK3GAG, Beclin-1, ATG5, ATG7β-catenin
Genes (5): AGT HMGB1 PTGS2 PTEN IRAK3
